Paper: PMC10254683
Source: Rummagene, which extracts columns of genes from supplementary tables. Genes are given as human symbols even where the study used another organism, and not in the table's order.

Column: pgpm-16-569.nxml--Gene
Caption: **Table 2**  Influencing Genes, SNPs and Ethnicities in the ReviewANXA3CYR61BMP4FGFR1IL1βNOGNOS2PDGFTACR1TLR2
Genes (8): TLR2, NOS2, CCN1, FGFR1, TACR1, BMP4, NOG, ANXA3
